Source: Rummagene, which extracts columns of genes from supplementary tables. Genes are given as human symbols even where the study used another organism, and not in the table's order.

Genes (13): FMR1, DMPK, PABPN1, ATXN3, CALM1, ATXN10, ATN1, AR, HTT, EGFR, FXN, CACNA1A, ATXN1
Column: 1471-2164-15-S10-S3.nxml--Gene; 1471-2164-15-S10-S3.nxml--Gene_Name
Caption: of disease-related STRs within all individuals were detected and compared, as shown in Table **3**  Polymorphism of disease-related STR markersDMPKATN1ATXN1EGFRARHTTATXN3FMR1PABPN1CACNA1ACALM1ATXN10FXN

Paper: PMC4304208
